Paper: PMC10121546 (part 1 of 2)
Source: Rummagene, which extracts columns of genes from supplementary tables. Genes are given as human symbols even where the study used another organism, and not in the table's order.

Column: 10142_2023_1050_MOESM4_ESM.xlsx-Table_S3a_Prox_d65_WTvCF-Unnamed_1
Caption: change (log2 ± 0.58) and an adjusted p-value ≤ 0.001 (Tables S1, S2 and **S3**)  Supplementary file4 (XLSX 355 KB)
Genes (50): ADAMTSL4, ANO1, ASPA, BICDL1, CATSPER4, CLDN18, CNN1, COL9A3, COPG2, CXCL9, DNAH17, ECM1, EXD3, FGB, GATA4, GCNT4, GDF10, GREM1, HOXD3, HTRA3, IGFBP5, INF2, IRAG1, ITGA7, ITIH4, KCND3, LUZP2, MYBPC3, MYH11, MYOCD, NIM1K, NOTUM, NTRK3, PDE1C, PKD1, SBSPON, SCUBE1, SERPINB13, SERPINE1, SGSM2, SH2D6, SLC34A3, SLC6A6, SPTBN4, TAFA2, TEX14, TMEM52, TNFRSF25, TSPOAP1, ZBTB20

Column: 10142_2023_1050_MOESM4_ESM.xlsx-Table_S3b_Prox_d80_WTvCF-Unnamed_1
Caption: change (log2 ± 0.58) and an adjusted p-value ≤ 0.001 (Tables S1, S2 and **S3**)  Supplementary file4 (XLSX 355 KB)
Genes (43): ADAMTSL4, BICDL1, BNIPL, CABP5, CATSPER4, CDH24, CILP, CNN1, CXCL10, CXCL11, DNAH17, ECM1, ENTPD2, GABBR1, GABRE, GCNA, HSPA1A, HTRA3, IGFBP5, IRAG1, ITGA7, ITIH4, KCNIP2, KYAT1, LCAT, MSS51, MYOCD, NOTUM, NRG2, OAZ3, PARP3, SAP25, SCUBE1, SH2D6, SLC18A3, SLC34A3, SLC46A2, SSC5D, STAG3, TAFA2, TEX14, TMEM86B, ZBTB20

Column: 10142_2023_1050_MOESM4_ESM.xlsx-Table_S3c_Prox_d100_WTvCF-Unnamed_1
Caption: change (log2 ± 0.58) and an adjusted p-value ≤ 0.001 (Tables S1, S2 and **S3**)  Supplementary file4 (XLSX 355 KB)
Genes (51): ACAP1, ACAP3, APOB, BCO2, BICDL1, CABLES2, CATSPER4, CDH24, CDH6, CLCF1, CSAD, DNAH17, FER1L6, GABBR1, GCNA, HGFAC, IFIT2, IGSF9, INF2, INPP5K, ITGA10, ITGA7, KCNIP2, KCP, KLHL17, LAG3, LCAT, LUZP2, LY6G5B, NCAPD2, NFATC4, NOTUM, NPFF, OSBPL7, PAH, PKD1, PLD5, RASA3, SAP25, SERPINB12, SERPINB13, SGSM2, SLC25A47, SLC34A3, SLC6A12, SRCIN1, STAG3, TAFA2, TFPI, TMEM86B, ZBTB20

Column: 10142_2023_1050_MOESM4_ESM.xlsx-Table_S3d_Prox_d120_WTvCF-Unnamed_1
Caption: change (log2 ± 0.58) and an adjusted p-value ≤ 0.001 (Tables S1, S2 and **S3**)  Supplementary file4 (XLSX 355 KB)
Genes (103): ABCA3, ACAP1, ADCK5, ANAPC2, ANKRD60, ARGLU1, ARID5A, ATP1B1, AURKC, BCO2, BEX4, BICDL1, C2CD2L, C4BPB, CABP5, CARD11, CHODL, CLCF1, COL11A2, COPG2, CPT1C, D2HGDH, DNAH17, DNER, DOCK6, DYNLT2, EGFL7, EXD3, FAM193B, FBXO43, FGF14, FHOD1, FREM3, GABBR1, GCNA, GGT5, GNB3, GPR143, GPT, HGFAC, HMGCLL1, HOXD3, IGFBP5, IL18BP, INPP5K, INTS1, IRAG1, ITGA7, KCNH3, KCNIP2, KCP, KCTD8, KLHL17, KLKB1, KYAT1, LAG3, LCAT, LCNL1, LIPG, LMNTD2, MATCAP1, MC3R, MGARP, MINAR1, MRTFA, MSANTD1, MSS51, NFATC4, OPRL1, OSBPL7, PAH, PASK, PIF1, PKD1, PLXNB1, PODN, QRFPR, RASA3, RASIP1, RHPN1, RIPK3, RIPOR3, SAP25, SCARF2, SCGB1A1, SERPINB13, SGSM2, SLC12A9, SLC22A31, SLC25A29, SLC25A47, SLC27A5, SNAP25, SPTBN5, STAG3, TAFA2, TFPI, TMEM86B, TNFRSF25, VCPKMT, VIPR2, ZNF467, ZSWIM8

Column: 10142_2023_1050_MOESM4_ESM.xlsx-Table_S3e_Prox_term_WTvCF-Unnamed_1
Caption: change (log2 ± 0.58) and an adjusted p-value ≤ 0.001 (Tables S1, S2 and **S3**)  Supplementary file4 (XLSX 355 KB)
Genes (333): ABCG2, ACTG2, ADAMTSL1, ADCYAP1R1, ADGRE1, ADIPOR2, ALAS1, AMHR2, ANKRD37, ANO1, ARHGAP11A, ARHGAP30, ARHGEF3, ARHGEF37, ARRDC2, ASCC1, ASF1B, ASPM, ASRGL1, ATP1A1, ATP6V1C2, AURKA, AURKB, AVPR1A, BAIAP2L2, BCO2, BIRC5, BNIP3, BRCA1, BUB1, BUB1B, CARD11, CAVIN2, CCDC62, CCNA2, CCNB1, CCNB2, CCNE1, CCNF, CD22, CDC20, CDC25C, CDC6, CDCA2, CDCA3, CDCA8, CDH24, CDKN1C, CDKN3, CELF6, CENPA, CENPE, CENPF, CENPH, CENPN, CENPW, CEP55, CFI, CHAF1A, CHEK1, CHRM3, CIART, CKAP2, CKAP2L, CKMT2, CLCF1, CLDN18, CLEC4D, CLK1, CLK4, CLSPN, CNKSR2, CNN1, CNTFR, COL15A1, COL4A4, COL8A2, COL9A2, COXFA4L2, CPT1A, CPT1C, CSMD1, CTSK, CTSL, CXCR4, CYBB, CYGB, CYP1A1, DBNL, DBX2, DCSTAMP, DDIT4, DEPDC1, DEPDC1B, DGKB, DIAPH3, DIO2, DIRAS3, DLGAP5, DLK1, DLL4, DMXL2, DOCK6, DSE, DTL, DUSP14, E2F7, E2F8, ECT2, EFNA1, EGLN3, ELOVL7, ERCC6L, ESCO2, EXO1, F2RL1, FAM111B, FANCD2, FAR2, FBLN2, FGD3, FGF11, FGF14, FITM2, FNDC5, FOXM1, FSTL4, GABRE, GATA5, GFRA3, GFRA4, GJA1, GLUL, GM2A, GPX7, GTSE1, HBEGF, HCK, HJURP, HK3, HMGCS1, HMMR, HSD17B11, ICMT, IER3, IL20RA, INHA, IQGAP3, ITGAM, ITGB2, JAM3, KCNAB2, KCNK1, KIF11, KIF14, KIF15, KIF18B, KIF20A, KIF22, KIF23, KIF2C, KIF4A, KIFC1, KIT, KNL1, LAMB1, LCNL1, LIPG, LMNB1, LPAR3, LPIN2, LRP4, LRRC8D, LRRTM3, LUZP2, LYRM9, LYZ, MAG, MAP3K5, MARCO, MASTL, MCM3, ME1, MEGF10, MEIOC, MEIS2, MELK, MEOX2, MESP2, MFSD12, MIS18A, MMP17, MOXD1, MRC1, MSR1, MYCL, NCF2, NCKAP1L, NDC80, NEK2, NFASC, NFE2L3, NLRP6, NOL10, NOTCH4, NOTUM, NPC1, NPL, NPTX2, NRG1, NRG2, NUSAP1, OPCML, ORC1, OVCH1, P2RY1, PAM, PBK, PCLAF, PDE4C, PDIA2, PDK1, PHF1, PHLDA1, PIMREG, PIWIL3, PKHD1L1, PLA2G15, PLD5, PLK4, PLPP3, PLVAP, PMCH, POC1A, PPP1R3C, PRC1, PRDM6, PRKD1, PRSS35, PRXL2A, PTGFR, PTPN3, PTPRE, PTPRJ, PYCR1, RACGAP1, RAD51, RAD51AP1, RALGPS2, RBM46, RBP4, RCAN1, RGS1, RGS2, RRM2, RSPO3, RSRC2, RTL1, RUMY1, SCNN1B, SEMA3E, SEMA4D, SERPINE1, SERTM1, SFSWAP, SGK1, SGO1, SGPP1, SHCBP1, SHISA5, SHTN1, SKA1, SKA3, SLC18B1, SLC22A5, SLC2A1, SLC2A3, SLC2A4, SLC34A3, SLC38A3, SLC41A2, SLC60A1, SLC6A12, SLITRK5, SNCG, SNED1, SNX10, SORCS3, SOWAHB, SPAG5, SPARCL1, SPC25, SPTA1, SRCIN1, SRPX, STC1, STC2, STIL, STRIP2, SULT4A1, SYK, TCF21, TENM1, TEX14, TFEC, TGFA, TIMP2, TK1, TLE6, TMEM100, TMEM106A, TMEM106C, TMEM130, TMEM266, TMEM44, TMEM45A, TNNT3, TOP2A, TPSB2, TPX2, TREM2, TRIM14, TROAP, TRPV6, TTK, TYMS, UBE2C, UCP2, UHRF1, VWA2, WDR25, ZFP90, ZNF23

Column: 10142_2023_1050_MOESM4_ESM.xlsx-Table_S3f_Dist_d65_WTvCF-Unnamed_1
Caption: change (log2 ± 0.58) and an adjusted p-value ≤ 0.001 (Tables S1, S2 and **S3**)  Supplementary file4 (XLSX 355 KB)
Genes (179): ABTB1, ACAD9, ACAP1, ACAP3, ACTA2, ACTG2, ADAMTSL2, ADCK5, ADRA1A, ADSS1, ANAPC2, ANKRD10, ANO1, ANTKMT, AP5Z1, ARGLU1, ARVCF, ASPA, B4GALNT1, B4GALNT4, BGLAP, BICDL1, BMP5, C4BPB, CA4, CACNA1G, CARD11, CARD9, CATSPER4, CLCF1, CLDN18, COL11A2, COL7A1, COL9A3, COPG2, CR2, CROCC, CSAD, D2HGDH, DEAF1, DENND6B, DGCR8, DGKQ, DHRS3, DLK1, DMPK, DNAAF5, DNAH17, ECM1, EGFL7, ERMARD, EXD3, FMO2, GAS2L1, GCNA, GDF1, GFRA4, GGT5, GNB3, GPR153, GPT, GSTA1, HGFAC, HTRA3, IGFBP5, IGHMBP2, IGSF9, IL18BP, INF2, INTS1, IRAG1, ITGA10, ITGA7, KANK3, KCND3, KCNH2, KCNH5, KCP, KIFC2, KLHL17, KRABD3, LCAT, LCNL1, LDLRAD2, LENG9, LMNTD2, LRRC61, LRWD1, LY6G5B, MAGIX, MAMDC4, MAP9, MESP2, MGARP, MRGPRF, MROH1, MRTFA, MSANTD1, MSX1, MYBPC3, MYH11, NANOS3, NDOR1, NFATC4, NOG, NOTUM, NOXA1, NRG2, NSUN5, NTHL1, NUBP2, ORM1, OSBPL7, PDE1C, PDLIM7, PHKG2, PHRF1, PIGQ, PITX3, PKD1, PKN3, PRPF40B, PRSS53, PSD2, RAB24, RABGAP1L, RASA3, RHPN1, RIPOR3, RNF112, RNF126, RNF207, RNPEP, RTN4R, SAP25, SCARF2, SCRIB, SCRN3, SCUBE1, SEMA3B, SFI1, SGSM2, SIPA1, SLC12A9, SLC25A29, SLC27A5, SLC34A3, SLC43A1, SLC45A3, SLC6A2, SLC6A6, SPATA21, SPSB3, SPTBN5, STK25, TAFA2, TAGLN, TBKBP1, TEX14, TMCO4, TMEM86B, TMEM8B, TMOD4, TNFRSF25, TNFSF8, TNS2, TOP3B, TRAF2, TRIM45, TSPOAP1, TUBGCP6, TXNRD2, UCKL1, WFDC1, XPC, YPEL1, ZNF598, ZNF653, ZXDC

Column: 10142_2023_1050_MOESM4_ESM.xlsx-Table_S3g_Dist_d80_WTvCF-Unnamed_1
Caption: change (log2 ± 0.58) and an adjusted p-value ≤ 0.001 (Tables S1, S2 and **S3**)  Supplementary file4 (XLSX 355 KB)
Genes (166): ACAP1, ACTA2, ACTG2, ADAM33, ADAMTS5, ADAMTSL2, ADCK5, ANAPC2, ANKRD60, AP5Z1, ARGLU1, ARHGAP33, ATAT1, ATG2A, ATP8B3, BEX5, BICDL1, BNIPL, CABP5, CARD11, CATSPER4, CCER2, CCNL2, CDH24, CLCF1, CNKSR1, COL11A2, COPG2, COXFA4, CROCC, CSTB, CXCL11, CXCL14, CXCL9, D2HGDH, DENND6B, DGKQ, DIPK1C, DNAH17, ECM1, EPS8L1, EPS8L2, EXD3, EXOC3L4, FAM193B, FGF18, GABBR1, GABRE, GCNA, GGT1, GGT5, GHSR, GNB3, GREB1L, GSTA1, HGFAC, HOXC6, IGFBP5, IGHMBP2, IL17RB, INF2, IRAG1, ITGA10, ITGA7, KCND3, KCNH2, KCNIP2, KCP, KIF7, KLHL17, KRABD3, KYAT1, L3MBTL1, LAG3, LCAT, LCNL1, LENG8, LENG9, LIME1, LMNTD2, MAMDC4, MAN2C1, MASP2, MINK1, MRGPRF, MROH1, MROH6, MSANTD1, MSS51, MT-CO2, MTSS2, MYBPC3, MYH11, MYOCD, NDOR1, NELFA, NFATC2IP, NFATC4, NLGN4X, NOG, NOTUM, NOXA1, NPFF, NRG2, OGT, OPRL1, OSBPL7, OTOS, PARP3, PENK, PHF14, PHRF1, PKD1, PLA2G4B, PLCXD1, PLXNA3, PRSS53, PSD2, RASA3, RGP1, RHOF, RHPN1, RIMKLB, RIPOR3, RNASE13, RNF207, RNPC3, RPL35, RYR2, SAP25, SBK3, SCUBE1, SEMA3B, SFI1, SGSM2, SIDT2, SLC10A1, SLC27A5, SLC34A3, SLC6A6, SLIRP, SPTBN5, SRCIN1, SRGN, STAC3, STAG3, STK32A, TAFA2, TENM1, TEX14, TFPI, TMEM175, TMEM86B, TMOD4, TNFRSF25, TNNT1, TOP3B, TRAF2, TREX2, TUBGCP6, WDR90, XPC, YPEL1, ZFP28, ZNF175, ZNF598

Column: 10142_2023_1050_MOESM4_ESM.xlsx-Table_S3h_Dist_d100_WTvCF-Unnamed_1
Caption: change (log2 ± 0.58) and an adjusted p-value ≤ 0.001 (Tables S1, S2 and **S3**)  Supplementary file4 (XLSX 355 KB)
Genes (148): ABCC10, ABCC5, ACAP1, ACAP3, ADAM33, ADCK5, AKR1E2, ANAPC2, ANO9, ARGLU1, ARHGAP33, B4GALNT1, BCO2, BEX5, BICDL1, CACNG4, CAGE1, CAMTA2, CARD11, CATSPER4, CCL27, CCNL2, CDAN1, CDH15, CDH24, CDH6, CEP131, CLCF1, CNKSR1, COPG2, COXFA4, CRHBP, CSAD, CXCL11, CYSTM1, D2HGDH, DENND4B, DENND6B, DGKQ, DIPK1C, DNAH17, EID3, EPS8L1, EPS8L2, EPYC, EXD3, FER1L6, GABBR1, GABRE, GCNA, GFRA4, GGT5, GLI1, GNB3, HERC3, HGFAC, IFI6, IGSF9, IL17RB, IL18BP, INCA1, INF2, INPP5K, ITGA10, ITGA7, ITIH4, KCNIP2, KCP, KLHL17, KRABD3, LAG3, LAMB3, LCAT, LCNL1, LENG9, LIME1, LRRC45, LUZP2, LY6G5B, MAN2C1, MASP2, MINK1, MROH1, MROH6, MSANTD1, MSS51, MYBPC3, MYCBPAP, NCAPD2, NECAB2, NEK8, NFATC4, NLGN4X, NPFF, OGT, OSBPL7, PASK, PENK, PHF14, PHKG2, PKD1, PLA2G4B, PLIN1, PLXNA3, POLG, PRSS53, PTCH2, RAB24, RAD54L, RASA3, RGP1, RIPOR3, RNF207, SAFB2, SAG, SAP25, SEMA3B, SERPINB8, SFI1, SGSM2, SLC13A2, SLC27A5, SLC34A3, SLC41A3, SLC43A1, SLC6A6, SLC9A2, SPTBN5, SRCIN1, SRSF5, STAG3, SUCNR1, TAFA2, TFPI, TMCO4, TMEM175, TMEM86B, TMOD4, TOP3B, TRAF2, TSKS, TUBGCP6, UCKL1, WDR90, XPC, YPEL1, ZBTB20, ZC3H12A

Column: 10142_2023_1050_MOESM4_ESM.xlsx-Table_S3i_Dist_d120_WTvCF-Unnamed_1
Caption: change (log2 ± 0.58) and an adjusted p-value ≤ 0.001 (Tables S1, S2 and **S3**)  Supplementary file4 (XLSX 355 KB)
Genes (125): ABCC5, ACAP1, ACAP3, ADAM33, ADCY4, ADGRD1, AGTR1, ANKZF1, ARAP3, ARID5A, ASPRV1, ATP1B1, B4GALNT1, BEX5, BICDL1, BNIPL, C5, CABP5, CACNA1G, CHODL, CIMAP1A, CNKSR2, CPT1C, CRYGS, CSAD, D2HGDH, DENND2B, DENND4B, DNAH17, DNHD1, DOCK6, DYNLT2, EGFL7, FAM193B, GABBR1, GABRE, GCNA, GGT5, GLI1, GNB3, GPR143, GPRASP1, HGFAC, HMGCLL1, HOXA4, HS6ST2, IL17RB, IL18BP, INCA1, INPP5K, IRAG1, ITGA10, ITGA7, JUN, KCNIP2, KCNJ14, KCP, KLHL17, KLKB1, KYAT1, LCAT, LPL, LRP8, LY6G5B, MATCAP1, MGARP, MINK1, MLPH, MROH1, MSANTD1, MXRA5, MYBPC3, MYH11, NAPSA, NCAPD2, NECAB2, NFATC4, NOTCH4, NPFF, OPRL1, OSBPL7, PABPC1L, PAN2, PDIA2, PHF14, PHKG2, PIF1, PKD1, PLA2G4B, PTPRE, QRFPR, RASA3, RASIP1, RDH10, RGP1, RIPK3, RIPOR1, RPL39, SAP25, SBSN, SCGB1A1, SEC31B, SERPINB5, SGSM2, SLC16A6, SLC25A29, SNX31, SPTBN5, SRRM5, SSUH2, STAC3, STAG3, SYVN1, TENM1, TFPI, TMEM86B, TMOD4, TNFRSF25, TNNT1, TRAPPC5, TRIM66, ZFP28, ZNF438, ZNF692, ZSWIM8

Column: 10142_2023_1050_MOESM4_ESM.xlsx-Table_S3j_Dist_term_WTvCF-Unnamed_1
Caption: change (log2 ± 0.58) and an adjusted p-value ≤ 0.001 (Tables S1, S2 and **S3**)  Supplementary file4 (XLSX 355 KB)
Genes (516): AAGAB, ABCG2, ABI3BP, ACOT7, ACP2, ACTA2, ACTG2, ADAM33, ADAMTSL1, ADAMTSL2, ADCYAP1R1, ADD2, ADGRE1, ADIPOR2, AK4, AKAP8L, ALAS1, ALAS2, ALDOA, ALDOC, AMHR2, AMT, ANGPT2, ANKRD1, ANKRD37, ANO1, ANOS1, APOC2, APOE, APOLD1, ARHGAP11A, ARHGAP20, ARHGEF3, ARHGEF37, ARRDC2, ASAH1, ASCC1, ASF1B, ASPM, ATF2, ATF7IP2, ATP1A1, ATP2A3, ATP6V1C2, AURKA, AURKB, AZIN1, BAIAP2L2, BCL6B, BEAN1, BEX5, BIRC5, BMPER, BNIP3, BNIP3L, BRCA1, BSPRY, BTG1, BUB1B, C1QTNF7, C1RL, CABLES1, CACNA1D, CARD11, CARMIL2, CBX6, CCDC158, CCDC62, CCNA2, CCNB1, CCNB2, CCNF, CCNG2, CD22, CDC20, CDC6, CDCA2, CDCA3, CDCA8, CDH24, CDK1, CDK5R1, CDKN1C, CDKN3, CDYL2, CELF6, CENPA, CENPE, CENPF, CENPH, CENPK, CENPL, CENPN, CENPW, CEP55, CEP72, CEP95, CERS6, CFI, CFTR, CHAF1A, CHEK1, CHRM3, CHST9, CIART, CIT, CKAP2, CKAP2L, CKAP4, CKMT2, CLCC1, CLCF1, CLDN1, CLEC1A, CLK1, CLK4, CLN5, CLSPN, CLUH, CNN1, COL12A1, COL15A1, COL4A4, COL8A2, COL9A2, COLEC10, COQ8A, COXFA4L2, CPT1A, CPT1C, CTSK, CTSL, CXCR4, CYBB, CYP1A1, DBX2, DDIT3, DDIT4, DEPDC1, DEPDC1B, DHCR24, DHCR7, DIAPH3, DIO2, DLGAP5, DLL4, DNA2, DNAJC22, DOCK6, DSE, DTL, DUSP10, DUSP7, E2F1, E2F7, E2F8, ECT2, EDN1, EDNRA, EFNA1, EGFL7, EGLN3, EHHADH, EPYC, ERCC6L, ESCO2, ESPL1, ETAA1, ETV4, EXO1, F2RL1, FAM111B, FAM13A, FANCD2, FAR2, FBLN2, FBP2, FBXL7, FDPS, FGD3, FGF11, FGF18, FHIT, FITM2, FNDC5, FOXM1, FSTL3, FSTL4, GABRE, GAPDH, GBGT1, GCNA, GFRA4, GINS1, GJA1, GJA4, GLUL, GNB3, GPIHBP1, GPX7, GREB1, GRIA3, GYG1, HBEGF, HFM1, HGF, HJURP, HMGB3, HMGCR, HMGCS1, HPCAL4, HR, HRC, HSPA2, HTRA4, ICMT, IER3, IGDCC3, IGDCC4, IL1A, IL20RA, INHA, IQGAP3, ITGAM, ITGB2, ITIH4, ITPKA, JAM3, JCHAIN, JRK, KANK2, KCNAB2, KCNK1, KCTD10, KDM3A, KIF11, KIF14, KIF15, KIF18B, KIF20A, KIF22, KIF23, KIF2C, KIF4A, KIFC1, KIT, KLF13, KLHL13, KLHL4, KLRG2, KNL1, KPNA2, KREMEN1, LAMA4, LAMB1, LCNL1, LDAH, LDB2, LDLR, LDLRAD3, LETM1, LIPG, LIX1L, LMNB1, LMNB2, LMO7, LOXL4, LPAR6, LPIN2, LRP2, LRP4, LRRC59, LRRC8D, LRRN4, LRRTM3, LUZP2, LYRM9, MAG, MAP3K5, MAPK8IP1, MARCO, MATN3, MCM2, MCM3, ME1, MEF2C, MEIOC, MEIS2, MELK, MEOX2, MESP2, MFSD12, MIS18A, MIXL1, MKI67, MMP11, MMP15, MMP17, MND1, MOXD1, MRC1, MSI1, MSMO1, MSR1, MUSTN1, MXD3, MXI1, MYBPC3, MYCL, MYL9, NCAPG2, NDC80, NEK2, NF2, NFASC, NFE2L3, NLRP6, NOL10, NOTCH4, NOTUM, NOXO1, NPC1, NPTX2, NR1D1, NRN1, NT5C, NUSAP1, OBSCN, OGDH, OIP5, OLFM3, OLFML2B, OPCML, ORC4, ORM1, ORMDL3, OVCH1, P2RY1, PAM, PARPBP, PBK, PCDH1, PCDH10, PCLAF, PCP2, PDE12, PDE3B, PDE4C, PDIA2, PDK1, PHGDH, PHLDA1, PIK3IP1, PIMREG, PIWIL3, PKMYT1, PLCB1, PLK1, PLK2, PLK4, PLN, PLOD1, PLPP3, PLSCR4, PNMA2, POC1A, POLA2, POLE, POP1, POPDC1, POR, PPP1R14A, PPP1R3C, PRC1, PRDM6, PRG4, PRKCH, PRKD1, PRPF39, PRR11, PRTFDC1, PRXL2A, PRXL2C, PTBP2, PTGIS, PTH1R, PTPRD, PTPRE, PTPRJ, PYCR1, RAB37, RACGAP1, RAD51, RAD51AP1, RALGPS2, RAP1GAP2, RCAN1, RDH11, RECQL4, REEP2, RGS1, RGS2, RHOBTB2, RND1, RNF144B, ROS1, RRM2, RSRC2, RTL1, RUMY1, RYR3, S1PR1, SCNN1B, SDF2L1, SEC24D, SEMA3E, SEMA4G, SERPINE1, SETD7, SFSWAP, SGK1, SGO1, SHCBP1, SHISA5, SKA1, SKA3, SLC16A3, SLC16A7, SLC18B1, SLC22A5, SLC2A1, SLC2A3, SLC2A4, SLC35F6, SLC38A3, SLC43A2, SLC60A1, SLC60A2, SLC6A12, SLC6A20, SLC7A3, SLITRK5, SMTNL2, SNCG, SNED1, SNPH, SNRNP48, SOSTDC1, SOWAHB, SPAG5, SPARCL1, SPC25, SRF, SRPX, SSUH2, STC1, STIL, STRIP2, SULT4A1, SYT2, SYT8, TACSTD2, TAF1A, TAF5L, TAGLN, TCF19, TCF21, TEK, TENM1, TEX14, TGFBI, THBS1, THTPA, TK1, TMEM100, TMEM106A, TMEM106C, TMEM140, TMEM200B, TMEM266, TMEM44, TMEM45A, TNFRSF12A, TNFSF18, TNNI2, TNNT3, TOP2A, TOR3A, TOX3, TPI1, TPX2, TRIB1, TRIM45, TROAP, TRPC1, TRPV6, TTK, TTLL7, TXNIP, TYMS, UBE2C, UCP2, UCP3, UHRF1, VLDLR, VWA2, WASF3, WDR25, WDR62, XBP1, ZFP28, ZFP36L2, ZFP90, ZMYM6, ZNF23, ZNF568

Column: 10142_2023_1050_MOESM5_ESM.xlsx-Table_S4_Oligos-Table_S4_Oligonucleotides
Caption: oligo dT for ANO1, KNG1, CHI3L1, and C4A only. Using primers listed in Table **S4**  Supplementary file5 (XLSX 10 KB)
Genes (13): ANO1, C4A, CHI3L1, G6PD, KNG1, SCNN1A, SCNN1B, SDHA, SFTPA1, SFTPB, SLC26A9, TJP1, WFDC2

Column: 10142_2023_1050_MOESM2_ESM.xlsx-Table_S1a_WT_Prox_80v65-Unnamed_1
Caption: ≤ 1.5 fold change (log2 ± 0.58) and an adjusted p-value ≤ 0.001 (Tables **S1**)  Supplementary file2 (XLSX 8206 KB)
Genes (13): CFH, CRHBP, GPRC5A, GSTA1, GTSF1, HTR4, LUZP2, MALL, SFTPB, SLC22A31, SLC26A9, SLC34A2, TMEM229B

Column: 10142_2023_1050_MOESM2_ESM.xlsx-Table_S1b_WT_Prox_100v80-Unnamed_1
Caption: ≤ 1.5 fold change (log2 ± 0.58) and an adjusted p-value ≤ 0.001 (Tables **S1**)  Supplementary file2 (XLSX 8206 KB)
Genes (122): ACTG2, ADAMTS18, ADAMTS6, ADGRD1, ANO1, AOX1, APOA4, APOB, AQP1, ASPA, ASTN1, BHLHE40, C3, CAST, CCDC80, CFH, CLDN18, CLIC2, CLSTN3, CMYA5, CNN1, COL28A1, COL2A1, COL4A3, CRABP2, CSF2RB, CXCL10, CXCL11, CYSTM1, DHRS3, DIO2, DNAJB1, DOK4, DTNA, ELF5, ENPP5, EPSTI1, ETV4, ETV5, FAT3, FGF18, FIBIN, FLRT3, FZD5, GINS1, GPM6A, GPR176, GPRC5A, GREM1, GSTA1, HOPX, HS6ST2, HSPH1, ICAM1, IFI44, IGDCC3, IGF2BP1, IGFBP2, IRF9, ISG15, ITGB3, ITGB6, IVNS1ABP, KCNJ2, KL, KLF5, KLF9, LMO1, LRRTM4, LUZP2, MFAP4, MINAR1, MME, MUC15, MYO16, NKAIN1, NRCAM, NTN4, OAS1, ODC1, OSBPL3, PLN, PLXNC1, PTHLH, PURG, RGS6, RIGI, RSAD2, RUNX3, S100G, SCG5, SCN1A, SCNN1B, SCUBE1, SDC2, SEMA3C, SERPINE1, SERPINI1, SFTPA1, SFTPD, SLC1A1, SLC22A31, SLC34A2, SLC39A8, SLC6A15, SLC6A20, SLITRK6, SPARCL1, SPRY3, ST8SIA5, STK32B, SYN3, SYT14, TAFA2, TMEM163, TMEM229B, TMPRSS2, TNXB, TST, TTC39B, WFDC1, WNT7B

Column: 10142_2023_1050_MOESM2_ESM.xlsx-Table_S1c_WT_Prox_120v100-Unnamed_1
Caption: ≤ 1.5 fold change (log2 ± 0.58) and an adjusted p-value ≤ 0.001 (Tables **S1**)  Supplementary file2 (XLSX 8206 KB)
Genes (156): ABHD3, ACE, ACSL6, ADAMTS15, ADAMTS2, ADM, AIF1L, AOX1, APOA4, APOB, AQP5, ARHGAP11A, AURKA, BCL11A, BIRC5, BMP2, BRCA1, C1QTNF1, CA4, CALCRL, CAV1, CAV2, CCNB1, CCNB2, CCNF, CCRL2, CDC20, CDCA3, CDCA8, CENPA, CFI, CHN1, CLCA4, CLSTN3, CNMD, COL25A1, COL2A1, COL4A3, COL4A4, COXFA4L2, CSF2RB, CYRIA, DLGAP5, DPP4, DTNA, ECT2, EMCN, EPAS1, EPHA7, ETV5, EXO5, FABP2, FAM162B, FBN3, FGFR2, FHL5, FNDC5, FOXP2, GEM, GPRC5A, GRIA1, GSTA1, HIGD1B, HMGB3, HPRT1, HPSE2, HS6ST2, HSD17B13, HSPB8, IGSF10, ISM1, KIAA0040, KIF22, KIF2C, KIF4A, KIFC1, KLF9, KNSTRN, LAPTM5, LRRFIP1, LRRTM3, LUZP2, MCTP1, MKI67, MLPH, MND1, MUC15, MYL6B, MYO16, NAPSA, NCAPG, NEBL, NEK2, NLRC3, NPR3, NPY1R, NT5E, NTN4, P2RY14, PALM3, PDE6A, PDZD2, PHGDH, PKHD1L1, PLD5, PLK1, PLXNA2, PROM2, PTHLH, QRFPR, RGCC, RGS7BP, ROS1, RRM2, S100G, SCEL, SCG5, SEMA6D, SEPTIN3, SERPINE1, SERTM1, SFTPA1, SGO1, SKA1, SLC16A7, SLC1A1, SLC6A2, SLCO1B3, SMIM43, SNAP25, SNAP91, SOX5, SOX9, SPAG5, SPOCK2, ST6GALNAC5, STK32A, STK32B, SUSD4, TFF2, TGM2, TMEM132C, TMEM165, TMEM229B, TMOD1, TNFSF10, TOP2A, TOX, TRIM71, TTC22, TTK, TYMS, UBE2C, UCHL1, UHRF1, UNC80

Column: 10142_2023_1050_MOESM2_ESM.xlsx-Table_S1d_WT_Prox_termv120-Unnamed_1
Caption: ≤ 1.5 fold change (log2 ± 0.58) and an adjusted p-value ≤ 0.001 (Tables **S1**)  Supplementary file2 (XLSX 8206 KB)
Genes (781): AAK1, ABCA3, ABCA4, ABCC3, ABCC9, ABHD3, ABI2, ABI3, ABI3BP, ACAT1, ACE, ACOD1, ACSL5, ACSL6, ACSM5, ACSS1, ACSS2, ADAM12, ADAMTS20, ADAMTSL1, ADCY2, ADCYAP1R1, ADGRE1, ADGRE5, ADGRL3, ADIPOR2, ADIRF, ADM, ADORA3, AGER, AGTR1, AGTR2, AHCY, AHR, AIF1, ALAS1, ALAS2, ALDH1A1, ALDH1L2, ALDH2, ANGPT1, ANGPTL2, ANGPTL4, ANO1, ANXA1, ANXA3, AOX1, AP1M2, APBB1IP, APOBR, APRT, AQP5, AQP9, ARHGAP20, ARHGAP28, ARHGAP30, ARHGAP4, ARHGEF5, ARL10, ARL11, ARPC1B, ASL, ASXL3, ATF3, ATP1A1, ATP1B2, ATP1B3, ATP2A3, ATP2C2, ATRNL1, B2M, B3GALT1, BACH2, BAZ2B, BCL2A1, BEAN1, BEGAIN, BIN2, BLVRA, BMP2, BMP5, BRD10, BRINP3, BTK, C1QA, C1QB, C1QC, C1QL1, C3AR1, C5, C5AR1, C6, C7, CA4, CACNA1D, CACNA1G, CACNA2D1, CALCOCO2, CAP2, CAPN6, CBLB, CBX2, CC2D1B, CCDC171, CCDC69, CCDC85A, CCDC88A, CCND3, CCR5, CD180, CD22, CD244, CD53, CD59, CD5L, CD68, CD79A, CD83, CD84, CD86, CD8A, CD9, CDC7, CDH18, CDH24, CDH3, CDH7, CDKL2, CDKN1A, CEACAM16, CELF6, CEMIP2, CEP68, CFP, CHD6, CHD9, CHI3L1, CHKA, CHRNB4, CHST15, CLDN1, CLDN15, CLDN18, CLDN7, CLEC4A, CLEC4D, CLEC4G, CLIP3, CLTB, CMTM5, CNMD, COL11A1, COL15A1, COL1A1, COL1A2, COL25A1, COL27A1, COL4A3, COL4A4, COL5A2, COL6A3, COL7A1, COL8A2, COL9A2, COL9A3, CORO1A, CPNE6, CPO, CPT1A, CPXM1, CR2, CRAT, CREB3L3, CREG1, CRISPLD1, CRMP1, CRYL1, CSF1R, CSF3R, CSMD1, CTNS, CTSA, CTSH, CTSK, CTSS, CTSZ, CXCL16, CXCR4, CYB561, CYB5A, CYBB, CYGB, CYSTM1, CYTH4, DAPK1, DAPK2, DBI, DBX2, DCC, DCX, DDX39A, DENND1C, DENND3, DGKI, DHCR24, DHRS3, DIRAS3, DLK1, DNASE1L1, DNER, DNMT3A, DOCK2, DOCK8, DOK2, DOK4, DSTN, DTNA, DTNBP1, DUSP14, DUSP16, DUSP2, DZIP1, DZIP3, EBF2, EFEMP2, EFNB3, EHHADH, EMILIN2, EMILIN3, ENPP5, EPAS1, EPHA3, EPHA4, EPHA7, EPHB2, EPSTI1, EPYC, ERICH2, EVI2B, EYA4, EZR, F2RL1, F2RL2, F5, FABP3, FABP5, FAM167B, FAM171B, FAT3, FAT4, FBN2, FBN3, FCER1G, FCGR3A, FCN1, FCRL5, FERMT3, FGD2, FGD3, FGD6, FGF10, FGR, FKBP5, FMNL1, FMOD, FOXL1, FRAS1, FREM2, FRRS1L, FSTL3, FYB1, GAS2, GASK1B, GATA5, GBGT1, GCAT, GCGR, GCNT2, GDF10, GFRA2, GJB1, GJB2, GLRX5, GLT1D1, GLUL, GM2A, GNA15, GPBAR1, GPC5, GPM6A, GPR153, GPR173, GPX1, GPX8, GRIA1, GRIN2B, GSN, GSS, GSTA1, GULP1, HAS3, HBM, HCK, HCLS1, HEMGN, HERC6, HERPUD1, HFM1, HGF, HINT2, HK3, HMBOX1, HMOX2, HOPX, HPSE, HRC, HS6ST2, HSD11B1, HSD17B11, HSPB8, HTATIP2, ICAM3, ICMT, IFI16, IFI30, IFI35, IGDCC4, IGF2, IGF2BP1, IGF2R, IGFBP7, IGSF5, IGSF6, IKZF1, IKZF4, IL10RA, IL1B, IL1RN, IL20RA, IL2RG, INSIG1, IRAG2, IRF1, IRF5, IRF6, IRS1, ISLR, ISYNA1, ITGA2, ITGAL, ITGAM, ITGAX, ITGB2, ITGB6, ITGB7, IVNS1ABP, JAML, KCNB1, KCNT2, KCTD12, KIAA0408, KIF1C, KIT, KITLG, KLF9, KLHL4, KMO, KMT2E, KRT18, KRT7, KRT8, KYNU, LAMA1, LAMA2, LAPTM5, LAT2, LCP1, LCP2, LGALS3, LGR5, LIPA, LMO1, LMO7, LOX, LOXL4, LPAR3, LPAR6, LPIN2, LRCH2, LRG1, LRP4, LRRC17, LRRC25, LRRC8D, LRRFIP1, LRRN3, LRRTM3, LSR, LST1, LUZP2, LY86, LYN, LYRM9, LYVE1, LYZ, MAB21L3, MAG, MAL2, MAML2, MAP3K5, MARCHF1, MARCKSL1, MARCO, MBNL2, MC3R, MCEMP1, MCF2, ME1, MEFV, MEIS2, MEOX2, MEX3A, MFSD12, MILR1, MLLT3, MMP14, MMP16, MOCOS, MOXD1, MPDZ, MRC1, MS4A7, MS4A8, MSR1, MTCL3, MVP, MX2, MXRA5, MYCN, MYL6B, MYO1F, MYO1G, NADK, NALCN, NALF1, NAPSA, NBEA, NCAM1, NCF2, NCKAP1L, NEK2, NEO1, NFE2L3, NFIB, NHS, NHSL2, NLGN2, NLGN3, NLN, NLRP1, NOVA1, NOXO1, NPC1, NPC2, NPTX2, NRCAM, NRG1, NRROS, NTAQ1, NUP210, OLFM2, OPCML, OSBPL3, OSGIN2, OXCT1, P2RX1, P2RY13, PABPC4L, PABPC5, PACSIN2, PAK1, PAK3, PAK6, PAMR1, PAQR9, PARD6B, PARVG, PCDH17, PCDH18, PCED1B, PCK2, PCOLCE2, PDE1A, PDE3A, PDGFRA, PDK4, PEG10, PEG3, PER1, PFKFB3, PFKFB4, PGAP2, PGM5, PGP, PHEX, PIEZO2, PIWIL3, PLA2G10, PLA2G2D, PLA2R1, PLAC8, PLAGL1, PLAUR, PLBD1, PLCB1, PLCB2, PLEK, PLEKHB1, PLEKHH2, PLK2, PLK5, PLVAP, PLXNA2, POC1A, POR, PPA1, PPP1R3C, PRDM1, PRDM6, PRDX5, PRDX6, PRND, PRR16, PRR36, PRSS8, PRTFDC1, PRTG, PRX, PSAP, PSMB8, PSMB9, PSTPIP1, PSTPIP2, PTAFR, PTCH2, PTCHD4, PTGER1, PTGFRN, PTGR1, PTGS1, PTPN3, PTPN6, PTPRC, PTPRD, PTPRE, PTPRJ, PURG, PXDC1, PYCR1, QRFPR, RAB32, RAB3B, RAB4B, RAC2, RALGPS2, RAPH1, RASGEF1A, RBM11, RBP4, RDH11, RETN, RFX7, RGCC, RGS10, RGS5, RHOJ, RIMKLB, RIPK3, RNF150, RNF34, ROBO1, ROBO2, ROR1, ROS1, RSPO2, RTL1, RUNX1T1, RUNX3, S100A11, S100A4, S100A5, S100A8, S100A9, S1PR4, SAMHD1, SAR1A, SASH3, SCEL, SCGB1A1, SCIMP, SCNN1A, SCNN1B, SCNN1G, SCPEP1, SDS, SEC11C, SELENBP1, SELL, SELPLG, SEMA3D, SEMA6C, SERINC2, SERPINE2, SESN1, SETBP1, SFRP2, SFRP5, SFTPA1, SFTPB, SFTPC, SGCD, SGK1, SH3PXD2B, SHISA5, SIAE, SIRPA, SLC11A1, SLC16A7, SLC22A31, SLC22A5, SLC25A5, SLC27A4, SLC2A3, SLC2A6, SLC31A2, SLC37A2, SLC46A2, SLC4A1, SLC6A20, SLC6A6, SLC7A6, SLFN14, SLIT2, SLITRK1, SLITRK4, SLITRK5, SLITRK6, SMIM43, SMOX, SNAI2, SNX10, SOD1, SOX12, SP4, SPARCL1, SPHKAP, SPI1, SPIN4, SPINT1, SPN, SPRN, SPRY3, SPTA1, SPTSSA, SQOR, SRGN, SRXN1, SSUH2, ST14, ST8SIA2, ST8SIA4, STAR, STX7, STXBP2, SUSD3, SVEP1, SYK, SYNGR2, SYNGR3, SYT14, TACC1, TALDO1, TBC1D8, TC2N, TCIRG1, TCTN2, TET1, TFEC, TFF2, TFPI, TGFB3, TGM2, THBS2, THEMIS2, TIAM1, TIGAR, TIMP2, TIMP4, TIPE2, TLCD2, TLE6, TLR4, TLR8, TM7SF2, TMC8, TMCC3, TMEM100, TMEM106A, TMEM132C, TMEM141, TMEM169, TMEM200A, TMEM229B, TMEM237, TMEM97, TMOD1, TMPRSS2, TMTC2, TNF, TNFRSF12A, TNFRSF1B, TNFRSF21, TNFSF13B, TNFSF8, TNK1, TOX, TPD52, TPMT, TREM1, TREM2, TRIM10, TRIM14, TRIM55, TRPC5, TRPS1, TRPV6, TSC22D3, TSHZ2, TSHZ3, TSPAN12, TST, TTC28, TTC7A, TUT4, TXK, TXN, TYRO3, TYROBP, UACA, UBTD2, UCHL1, UCP2, UCP3, UNC13B, UNC5C, UPP1, USP4, VANGL2, VAV1, VGLL3, VSIG4, VWA2, VWA5A, WAS, WIPI1, XAF1, XK, ZBED3, ZBTB12, ZBTB16, ZBTB20, ZC3H6, ZC3HAV1L, ZEB1, ZEB2, ZFHX4, ZFPM2, ZKSCAN8, ZNF275, ZNF292, ZNF514
